Paper: PMC8582387
Gene lists read by software from the paper's tables and supplementary files (Rummagene). Names were converted to human gene symbols, whatever the organism studied; row order is not kept.

Column: cancers-13-05358.nxml--Gene
Caption: genes are highlighted in orange within the volcano plot (Figure 1), and listed in **Table 2**  DNA repair genes with significant differential expressionBRCA2POLD1RAD51BRIP1DDB2PCNABRCA1
Genes (7): BRIP1, BRCA2, RAD51, POLD1, BRCA1, DDB2, PCNA
